Paper: PMC10629919
Gene lists read by software from the paper's tables and supplementary files (Rummagene). Names were converted to human gene symbols, whatever the organism studied; row order is not kept.

Column: jfda-31-03-436.nxml--Unnamed_0
Caption: EPA and DHA detected by TMAH and BF3 methods were 0.6% and 1.4%, respectively (**Table 3**)  Comparisons the amounts and relative percent difference of EPA, DHA and their esters in fish oil samples using TMAH method, DI method, and BF3 methodFatty AcidaCode & EquationSampleS18DHAS19S20S21S22S23S24S25S26S27S28
Genes (10): RPS25 RPS18 RPS21 RPS28 RPS20 RPS19 RPS27 RPS24 RPS26 RPS23
